Source: Rummagene, which extracts columns of genes from supplementary tables. Genes are given as human symbols even where the study used another organism, and not in the table's order.

Genes (8): CACNA1G CACNA1H CACNA1I CACNA1S CACNA1F CACNA1E CACNA1D CACNA1B
Column: ijms-24-06100.nxml--Channel_Name
Caption: pointing to, and indeed confirming, the association of N-type voltage-gated calcium channel with epilepsy (**Table 4**)  Summary of the clinical presentation of the reported cases with epilepsy and genetic alterations in the N-type Ca channelCACNA1BCACNA2D1CACNA2D2CACNB4CACNG2

Paper: PMC10094502
